Paper: PMC11962209
Gene lists read by software from the paper's tables and supplementary files (Rummagene). Names were converted to human gene symbols, whatever the organism studied; row order is not kept.

Column: PHY2-13-e70300.nxml-TABLE_2-Symbol
Genes (20): ABL2, AKAP7, ARMC8, CA12, DCP1B, DNAJB14, EMID1, ERBB4, FCN1, KIF3B, PITX3, PSMA4, PTPN7, RABIF, RBKS, RFX5, SNN, TNFRSF11A, TPPP2, ZBTB10

Column: PHY2-13-e70300.nxml-TABLE_3-Symbol
Genes (20): CD300LG, CFD, CPLX2, DLL1, DSC2, EFNA1, EFNA2, EFNA5, FABP3, FABP4, FSTL3, GDF15, HSPB6, IGFBP2, PDLIM3, PTGDS, RBP7, SELENOM, TFF3, THY1

Column: PHY2-13-e70300.nxml-TABLE_4-Symbol
Genes (19): CETP, CHAD, CLSTN3, EPHA10, GTF2F2, IL1RN, ILF3, LMNB2, MAZ, MB, NLGN1, OIT3, PCDHAC2, PCDHGA10, PCDHGA12, PF4, SGK1, SHISAL2A, SIRPB2

Column: PHY2-13-e70300.nxml-TABLE_5-Symbol
Genes (19): ADAM10, ALDH1A3, APP, ASGR1, EFNA1, EGF, FABP1, FNTA, FTL, IGFBP2, LMAN2, LMNB2, ME1, PDGFA, PDGFB, PTPRU, PUF60, SOCS3, STC1
